Source: Rummagene, which extracts columns of genes from supplementary tables. Genes are given as human symbols even where the study used another organism, and not in the table's order.

Genes (9): LRRC30 CMYA5 NEXN CIMAP1D KCNJ4 MLF1 MSS51 MYOD1 UTY
Column: medscimonit-26-e922953.nxml--Down_regualted
Caption: enriched, of which 343 genes were upregulated and 281 genes were downregulated (Figure 2D). **Table 2**  Top 20 down/upregulated genes between mutant mice and wild miceGeneGPR83IFI44LIGLC2IGHG2BNR1D2PER3MYCNCOA4GPX3ETV5

Genes (8): MYC GPX3 NR1D2 ETV5 NCOA4 PER3 IFI44L GPR83
Column: medscimonit-26-e922953.nxml--Unnamed_3

Paper: PMC7241215
